Paper: PMC3162292
Gene lists read by software from the paper's tables and supplementary files (Rummagene). Names were converted to human gene symbols, whatever the organism studied; row order is not kept.

Column: opth-5-1127.nxml--Gene
Caption: families21–27 and case-control association studies. A table of replicated AMD-susceptibility genes is shown in **Table 1**  Replicated AMD-susceptibility genesCFHARMS2C2C3CFIABCA1LIPCCETPLPLNear TIMP3
Genes (9): LPL, CFI, ARMS2, C3, ABCA1, C2, LIPC, CFH, CETP
